Paper: PMC11702953
Gene lists read by software from the paper's tables and supplementary files (Rummagene). Names were converted to human gene symbols, whatever the organism studied; row order is not kept.

Column: KVIR_16_2440554.nxml-Table_1-Gene_Symbol
Genes (41): CCL1 CCL15 CCL19 CCL2 CCL20 CCL22 CCL3 CCL3L3 CCL4 CCL4L2 CCL5 CCL8 CXCL1 CXCL10 CXCL11 CXCL12 CXCL13 CXCL2 CXCL3 CXCL6 CXCL8 CXCL9 IFNL1 IL10 IL15 IL17C IL18 IL1A IL20 IL23A IL24 IL32 IL36G IL6 IL7 LIF TNF TNFSF15 TNFSF18 TNFSF8 TNFSF9

Column: KVIR_16_2440554.nxml-Table_2-Gene_Symbol
Genes (43): BCL2L1 BIRC2 BIRC3 CASP5 CCL2 CCL5 CXCL1 CXCL2 CXCL3 CXCL8 GABARAPL1 GBP2 GBP3 GBP4 GBP5 IFNAR2 IFNB1 IL18 IL1B IL6 IRF7 IRF9 JUN MAP1LC3A MAPK10 NAMPT NFKB1 NFKBIA NFKBIB NLRP3 NOD2 OAS1 OAS2 P2RX7 PANX1 RIPK2 STAT1 TANK TICAM1 TNF TNFAIP3 TRAF3 TYK2

Column: KVIR_16_2440554.nxml-Table_3-Gene_Symbol
Genes (19): H2AC13 H2AC16 H2AC17 H2AC4 H2AC7 H2BC13 H2BC14 H2BC17 H2BC6 H2BC9 H3C1 H3C11 H3C12 H3C2 H3C3 H3C4 H3C7 H4C2 H4C9

Column: KVIR_16_2440554.nxml-Table_4-Gene_Symbol
Genes (9): CASP1 CASP10 CASP2 CASP3 CASP4 CASP6 CASP7 CASP8 CASP9

Column: KVIR_A_2440554_SM2175.docx-0-Gene_Symbol
Genes (19): FCGR3A H1-3 H2AC13 H2AC16 H2AC17 H2AC7 H2BC10 H2BC13 H2BC14 H2BC17 H2BC6 H2BC9 H3C1 H3C11 H3C12 H3C7 H3C8 H4C9 SIGLEC9
